Paper: PMC9849141 (part 3 of 4)
Source: Rummagene, which extracts columns of genes from supplementary tables. Genes are given as human symbols even where the study used another organism, and not in the table's order.

Column: 41587_2022_1475_MOESM6_ESM.xlsx-4A_-_Tissue_specificity-Unnamed_38
Genes (2119): AAGAB AARS2 AASDH AATF ABCA3 ABCB10 ABCB9 ABCC4 ABCD3 ABCE1 ABHD13 ABHD6 ABL2 ACAA2 ACACA ACAD9 ACADVL ACAP2 ACAT1 ACOT13 ACOT8 ACSL4 ACTR10 ACTR1A ADAM15 ADAM9 ADCY6 ADD1 ADD2 ADD3 ADGRB1 ADGRE5 ADGRL2 ADIPOR1 ADK ADPGK ADPRS AFG2B AGAP1 AGFG1 AGO2 AGPAT2 AGPAT3 AGPAT4 AGPAT5 AGRN AGTPBP1 AHCTF1 AHCYL1 AHCYL2 AHNAK2 AHR AIP AK4 AKAP1 AKAP11 AKAP12 AKAP17A AKAP3 AKT2 AKTIP ALCAM ALDH1A2 ALDH1B1 ALDH2 ALDH9A1 ALG1 ALG11 ALG14 ALG3 ALG5 ALG6 ALG8 ALMS1 AMIGO2 AMMECR1L AMOT ANAPC1 ANAPC10 ANAPC13 ANAPC16 ANAPC4 ANAPC5 ANAPC7 ANKH ANKHD1 ANKMY2 ANKRD13A ANKRD17 ANKRD26 ANKRD28 ANKRD50 ANKRD52 ANKS6 ANO5 ANP32A ANP32B ANP32E ANTXR1 ANXA11 AP1AR AP1B1 AP1G1 AP1M1 AP1S2 AP2B1 AP2M1 AP2S1 AP5Z1 APBB1 APBB2 APC APH1A APMAP APPL1 APPL2 AQR ARAP2 ARCN1 AREL1 ARF1 ARFGAP1 ARFGAP2 ARFGEF1 ARFGEF2 ARFGEF3 ARFIP2 ARHGAP21 ARHGAP23 ARHGAP29 ARHGAP35 ARHGAP8 ARHGEF1 ARHGEF10 ARHGEF16 ARL1 ARL13B ARL6IP6 ARMC10 ARMC6 ARMCX2 ARMCX3 ARNT ARV1 ARVCF ASCC3 ASDURF ASPH ASTN1 ATAD3A ATAD5 ATF6 ATF6B ATG2B ATL1 ATL2 ATP11C ATP13A2 ATP13A3 ATP2A2 ATP2B1 ATP2B4 ATP5F1B ATP5F1D ATP6V0C ATP6V0D1 ATP7A ATP9A ATPAF1 ATRX ATXN3 AUH AVEN AZI2 B2M B3GALT6 B3GAT3 B4GAT1 BACE2 BAG2 BAG3 BAG4 BAG5 BANF1 BAP1 BASP1 BAX BAZ1B BAZ2A BBS2 BBS7 BBX BCAR1 BCAR3 BCL2L13 BCOR BCR BEND3 BICRA BIRC6 BLVRB BLZF1 BMPR1B BMS1 BOD1 BOP1 BORCS6 BRCA2 BRD2 BRK1 BSCL2 BSDC1 BTN2A1 BTN2A2 BTN3A2 BTN3A3 BUB1 BUB1B BUD13 BUD31 C11orf98 C18orf32 C19orf47 C19orf53 C1QBP C1orf21 C2CD3 C2CD4C C2CD5 C5orf15 C5orf22 C6orf47 CA12 CAB39 CABLES1 CACHD1 CACYBP CADM4 CALCOCO2 CALR CAMKK1 CAMKK2 CAMSAP1 CAMSAP2 CAMSAP3 CAMTA1 CAPN2 CAPN7 CARM1 CASK CASKIN2 CASP7 CASP8 CAT CAVIN1 CBARP CBX2 CBX4 CC2D1A CC2D1B CCAR2 CCDC102A CCDC117 CCDC124 CCDC137 CCDC138 CCDC14 CCDC22 CCDC66 CCDC77 CCDC8 CCDC85C CCDC88A CCDC9 CCDC92 CCDC93 CCNB1 CCNB2 CCNY CCP110 CCPG1 CCSER2 CCT2 CCT3 CCT5 CCT6A CCT7 CCT8 CD44 CD83 CDC16 CDC20 CDC23 CDC25C CDC27 CDC37 CDC42EP1 CDC42EP4 CDC73 CDK13 CDK16 CDK5 CDKN2A CEBPZ CELSR1 CENPC CENPH CENPK CENPV CEP120 CEP131 CEP152 CEP192 CEP20 CEP350 CEP43 CEP55 CEP63 CEP72 CEP76 CEP85 CEP89 CEP97 CEPT1 CERS4 CERS5 CERS6 CFAP97 CGN CHD8 CHML CHMP2A CHMP6 CHMP7 CHST14 CHTOP CIAO2B CIBAR1 CIP2A CISD1 CIZ1 CKS2 CLASP2 CLCN2 CLDN1 CLIC1 CLINT1 CLIP1 CLMN CLN6 CLN8 CLNS1A CLPTM1 CLPTM1L CLSPN CLTC CLUH CNDP2 CNIH4 CNNM2 CNOT1 CNOT10 CNOT2 CNP CNPY2 CNTNAP1 CNTROB COBL COG1 COG2 COG4 COG6 COG8 COIL COLEC12 COLGALT1 COMMD1 COMMD2 COMMD3 COMMD4 COMMD6 COMMD8 COMT COPB1 COX15 CPEB4 CPNE8 CPSF2 CPSF3 CRAT CRK CRKL CRTC1 CRYBG3 CSAD CSDE1 CSNK1A1 CSNK1D CSNK1E CSNK1G3 CSPG4 CSPP1 CSTF1 CSTF2 CSTF2T CSTPP1 CTDNEP1 CTDSP1 CTNNB1 CTNND1 CTPS2 CTR9 CTSB CUX1 CYB5B CYB5R3 CYBA CYLD CYP7B1 DAD1 DAG1 DAGLB DBT DCAF13 DCAKD DCBLD1 DCDC2 DCLK1 DCP1A DCTN2 DCTN4 DCTN5 DCTN6 DCXR DDOST DDX11 DDX19A DDX28 DDX31 DDX3X DDX41 DDX49 DDX50 DDX51 DDX54 DDX55 DDX6 DEGS1 DENND4A DENND4B DENND4C DENND6A DENR DERA DERL1 DERL2 DERPC DESI2 DGAT1 DGCR2 DGKH DHCR24 DHPS DHRS1 DHRS4 DHRS7B DHX29 DHX35 DHX57 DHX8 DIABLO DIAPH2 DIAPH3 DICER1 DIMT1 DIPK2A DLG1 DLG3 DLG5 DLGAP5 DMD DMTN DMXL1 DNA2 DNAAF10 DNAAF2 DNAAF5 DNAJB6 DNAJC10 DNAJC12 DNAJC14 DNAJC18 DNAJC25 DNAJC3 DNAJC7 DNM1L DNM2 DNMBP DNPEP DOCK11 DOCK4 DOCK7 DONSON DPCD DPH1 DPY30 DSG1 DSG2 DST DTX3L DYNC2H1 DYNLRB1 E2F4 EARS2 EBP ECD ECE1 EDA EDF1 EDRF1 EEF2K EEFSEC EEPD1 EFCAB3 EFHD1 EFL1 EFNB1 EFNB2 EFNB3 EFR3A EFR3B EGFR EHD1 EHD4 EHHADH EHMT1 EIF2AK2 EIF2B2 EIF2B5 EIF3A EIF3B EIF3C EIF3D EIF3E EIF3F EIF3G EIF3H EIF3I EIF3K EIF3L EIF3M EIF4B EIF4E2 EIF4ENIF1 EIF4G2 ELAPOR2 ELMOD2 ELOB ELOVL1 ELOVL4 ELOVL7 ELP1 ELP4 EMB EMC1 EMC6 ENDOG ENPP1 ENTR1 EPB41 EPB41L1 EPB41L2 EPB41L3 EPB41L4B EPB41L5 EPHA2 EPHA3 EPHA4 EPHA7 EPHB4 EPHX1 EPN2 ERBB2 ERBIN ERC1 ERCC6L ERG28 ERGIC1 ERGIC2 ERICH5 ERLIN1 ERLIN2 ERMP1 ERN1 ERO1A ERP29 ESF1 ESPL1 ESRRA ESYT2 ETFA ETFB ETNK1 EXD2 EXOC2 EXOC3 EXOC4 EXOC5 EZR FA2H FAAH FAAP20 FADS1 FAM117B FAM120A FAM120C FAM135A FAM169A FAM171B FAM193A FAM193B FAM219A FAM234A FAM91A1 FANCA FANCI FAR1 FAR2 FARP1 FASTKD5 FAU FBL FBLL1 FBRS FBXL20 FBXL4 FBXO30 FBXO42 FBXO45 FBXO5 FCHO2 FCSK FERMT2 FGD1 FHIP1A FHOD1 FIBP FKBP10 FKBP11 FKBP15 FKBP3 FKBP4 FLII FLOT1 FLOT2 FLRT3 FLYWCH1 FMN2 FMR1 FN3KRP FNBP1 FNDC3B FOCAD FOXK1 FRAS1 FRS2 FSD1 FTSJ1 FTSJ3 FURIN FXR1 FXR2 FYTTD1 FZD3 FZD8 G3BP1 G3BP2 GAB1 GAK GARRE1 GART GBF1 GCC1 GCC2 GDE1 GDPD1 GEN1 GET4 GFOD1 GGA2 GGA3 GGCX GGT7 GHDC GIGYF1 GIGYF2 GINM1 GK GKAP1 GLB1L2 GLE1 GLG1 GLMN GLRB GLT8D1 GLUL GMEB2 GNA13 GNAS GNL2 GNL3L GNS GOLGA2 GOLGA3 GOLGA4 GOLGB1 GOLT1B GORAB GPAA1 GPATCH1 GPBP1 GPBP1L1 GPI GPM6A GPM6B GPR107 GPR108 GPRC5A GPRC5B GPRC5C GPRIN1 GPRIN3 GPSM1 GPX8 GRAMD1C GREB1L GRID1 GRIPAP1 GSE1 GSK3A GSK3B GTF2F1 GTF2F2 GTF2H2C GTF3C1 GTF3C3 GTSE1 GUCY1B1 GXYLT1 H1-0 H1-2 H2AC20 H2AC6 HABP4 HACD2 HACD3 HACL2 HADHA HADHB HAUS1 HAUS2 HAUS3 HAUS4 HAUS5 HAUS6 HAUS7 HAUS8 HAX1 HCN2 HDLBP HEATR5B HEATR6 HECA HECTD1 HELZ HERC1 HERC5 HERPUD1 HGS HIGD1A HIP1 HIP1R HIRA HK1 HLA-B HMGB3 HMGN2 HMGN4 HOMER1 HOOK1 HOOK3 HOXA5 HOXB9 HPF1 HS2ST1 HSD17B11 HSD17B12 HSDL1 HSP90AB1 HSP90B1 HSPA1B HSPA2 HSPA4L HSPA6 HSPA8 HSPE1 HTRA2 HUWE1 HYCC1 HYOU1 IBA57 IBTK ICE1 ICMT IDE IDH3A IER3IP1 IFIT1 IFIT2 IFIT3 IFIT5 IFT20 IFT54 IFT74 IFT80 IFT81 IGF1R IGF2BP1 IKBIP IL1RAP IL6ST ILDR2 INPP5F INPPL1 INTS2 INTS4 INTS7 IP6K1 IPO7 IPO8 IQCB1 IQGAP2 ISCA1 ISG20 ITCH ITFG1 ITGA6 ITGA7 ITGB5 ITPKA ITPR1 ITPRID2 ITPRIP JAG2 JAM3 JPH3 JUN JUP KANK2 KANSL3 KARS1 KATNB1 KCNJ11 KCNJ8 KCNMB4 KCNQ5 KCTD9 KDELR2 KDM1B KDM3A KDM3B KDSR KEAP1 KHNYN KIAA1191 KIAA1671 KIDINS220 KIF11 KIF13B KIF14 KIF16B KIF18B KIF1B KIF20A KIF3A KIF3B KIF5C KIRREL1 KIZ KLC2 KLC4 KLF16 KLHL15 KLHL22 KLHL26 KNL1 KPNA2 KRI1 L3MBTL2 LAMTOR1 LAMTOR2 LAMTOR3 LAMTOR5 LAP3 LARP4B LAS1L LCMT2 LDAF1 LDAH LDHA LDHB LDLRAP1 LEMD2 LENG8 LETM1 LETMD1 LGALS3BP LGR4 LIAT1 LIFR LIMA1 LIMCH1 LIN54 LIN7C LIN9 LINGO1 LLGL1 LLGL2 LMAN2 LMAN2L LMBR1 LMNA LNPEP LONP1 LPCAT1 LPCAT3 LPCAT4 LRBA LRCH1 LRCH2 LRFN1 LRFN4 LRIF1 LRIG1 LRIG2 LRIG3 LRP2 LRP4 LRP6 LRPAP1 LRPPRC LRRC47 LRRC57 LRRC59 LRRC8A LRRC8B LRRFIP2 LRRTM4 LSM14A LSM14B LSM4 LSS LTN1 LUC7L LUZP1 LYN LYSMD4 LZTS2 M6PR MACF1 MAD2L1 MAD2L2 MAK16 MAOA MAP1LC3B MAP2K7 MAP3K11 MAP3K20 MAP3K21 MAP3K7 MAP4 MAP4K3 MAP4K5 MAP7 MAP7D3 MAP9 MAPK1 MAPK13 MAPK9 MAPKAP1 MARCKS MARF1 MARK1 MARK2 MARK3 MAST4 MAVS MAZ MB21D2 MCCC1 MCL1 MCM3AP MDFIC ME2 MEAK7 MED23 MESD MET MEX3A MFF MFSD8 MGA MGAT1 MGRN1 MGST1 MIA2 MIB1 MIB2 MICAL2 MICALL1 MID1 MIGA1 MINK1 MKLN1 MKRN2 MLEC MLF2 MLLT6 MOB4 MON2 MORC3 MORF4L2 MPC2 MPDU1 MPG MPHOSPH10 MPHOSPH6 MPHOSPH9 MPP1 MPP7 MPZL1 MPZL2 MRM3 MRPL19 MRPL2 MRPL20 MRPL34 MRPL48 MRPL55 MRPS11 MRPS15 MRPS17 MRPS25 MRRF MRTFA MSMO1 MSN MSRB3 MT-ATP8 MTA3 MTARC2 MTCL2 MTCL3 MTFR1 MTFR1L MTFR2 MTHFR MTMR1 MTMR10 MTMR14 MTMR3 MTR MTX3 MVB12A MYBL2 MYCBP2 MYH10 MYO1B MYOF MZT2B N4BP1 N4BP2 NAA30 NAA35 NAPA NAT10 NAV1 NBAS NBEA NBEAL1 NCAM1 NCAPD2 NCAPG2 NCAPH NCBP3 NCK2 NCKAP5L NCLN NCOA3 NCOR2 NCSTN NDC80 NDRG1 NDRG3 NDUFA10 NDUFA12 NDUFA2 NDUFA5 NDUFA9 NDUFAF3 NDUFAF4 NDUFB10 NDUFB11 NDUFB8 NDUFS1 NDUFS2 NDUFS3 NDUFS5 NDUFS7 NDUFS8 NDUFV1 NDUFV2 NEDD1 NEDD4L NEK1 NEK4 NEK7 NELFCD NEMP1 NEO1 NF2 NFATC3 NFIC NFKB1 NFXL1 NHERF1 NHERF2 NHLRC3 NIBAN1 NIBAN2 NIF3L1 NIPA1 NIPAL3 NIPSNAP1 NIPSNAP2 NISCH NKX2-5 NLGN2 NMD3 NME5 NME6 NME7 NOC4L NOL10 NOL7 NOL8 NOL9 NOMO1 NOP14 NOP16 NOTCH3 NPC1 NPHP1 NPHP4 NPLOC4 NPM1 NPM3 NR2F2 NRM NRP1 NSD1 NSUN5 NT5C3A NUDC NUDCD2 NUDCD3 NUDT16L1 NUFIP2 NUMB NUMBL NUP107 NUP133 NUP153 NUP160 NUP205 NUP214 NUP35 NUP37 NUP42 NUP54 NUP58 NUP62 NUP88 NUP98 NUSAP1 NVL NXF1 NYNRIN OARD1 OAT OBSL1 OCA2 OCIAD1 OCRL ODR4 OFD1 OGT OPA1 ORMDL3 OSBP OSBPL11 OSBPL3 OSBPL6 OSTC OSTF1 OXA1L OXR1 P2RY1 P4HA1 PACS1 PACSIN2 PACSIN3 PAG1 PAIP1 PAK4 PALD1 PALLD PALM PALM2AKAP2 PAN2 PANK4 PANX1 PAPSS2 PARD3 PARD6B PARN PARP9 PASK PATJ PATL1 PCCB PCDH19 PCDH7 PCDH9 PCDHGB5 PCGF1 PCID2 PCK2 PCM1 PCMTD2 PCNT PCYOX1 PCYT1A PDCL PDCL3 PDE8A PDE9A PDIA3 PDIA4 PDIA6 PDLIM7 PDXP PDZD11 PEAK1 PEDS1 PES1 PEX11B PEX14 PEX19 PEX5 PEX6 PFAS PFDN1 PFDN2 PFDN4 PFDN5 PFDN6 PFKM PGAM5 PGAP1 PGP PHACTR4 PHC2 PHF2 PHLDB2 PI4KA PI4KB PICALM PIEZO1 PIGC PIGG PIGK PIGM PIGN PIGO PIGP PIGS PIGT PIGW PIGX PIH1D1 PIK3AP1 PIK3C2A PIK3C2B PIK3CB PIK3R3 PIKFYVE PIN4 PIP5K1A PIP5K1C PKD2 PKN2 PKP2 PLCB1 PLCB3 PLCL2 PLD1 PLD6 PLEKHA1 PLEKHA3 PLEKHA5 PLEKHA7 PLEKHG1 PLEKHG3 PLEKHM3 PLOD1 PLPP1 PLSCR1 PLXNA1 PML PNN PNPLA6 POC1B PODXL2 POGLUT1 POGLUT3 POLA1 POLA2 POLD1 POLDIP2 POLDIP3 POLE POLR1B POLR1E POLR2B POLR2E POLR2L POLR2M POLR3A POM121 POM121C POMGNT1 POMT1 PON2 POP7 PPAN PPFIA1 PPIB PPID PPM1A PPM1B PPM1G PPM1L PPP1R12A PPP1R12C PPP1R13B PPP1R13L PPP1R15A PPP1R15B PPP1R16B PPP1R35 PPP1R3F PPP1R9A PPP2R3A PPP2R5D PPP6R1 PPP6R2 PPP6R3 PRAF2 PRDX4 PRDX5 PRKAA1 PRKAR2A PRKAR2B PRKCD PRKCI PRKCQ PRKCSH PRKD1 PRKD2 PRKD3 PRKRA PRMT2IP PRORP PRR12 PRR14 PRR5 PRRC2B PRRT4 PSD3 PSEN1 PSMA1 PSMA3 PSMA5 PSMA6 PSMB3 PSMB4 PSMB5 PSMB6 PSMC1 PSMC2 PSMC3 PSMC3IP PSMC6 PSMD2 PSME1 PSME3 PSMG2 PSRC1 PTGR3 PTK7 PTMS PTPMT1 PTPN13 PTPN14 PTPN3 PTPN9 PTPRF PTPRG PTPRJ PTPRM PTPRS PTPRU PTTG1 PYCR1 PYM1 QSER1 R3HDM1 R3HDM2 RAB10 RAB11B RAB11FIP1 RAB11FIP2 RAB11FIP5 RAB18 RAB1A RAB22A RAB24 RAB27A RAB27B RAB31 RAB33B RAB34 RAB3B RAB3D RAB3IP RAB6A RAB6B RAB8B RABAC1 RABGAP1 RABL6 RAD23B RAD54B RAE1 RALA RALBP1 RALGAPA1 RALGAPB RALY RAP1B RAP1GDS1 RAPGEF6 RASAL2 RASSF7 RASSF8 RAVER1 RBBP9 RBIS RBM12B RBM19 RBM3 RBM41 RBM42 RBMS2 RBSN RC3H1 RCC1L RCHY1 RCN2 RDH10 RDX REEP1 REEP2 REEP3 REEP6 REPIN1 RETREG2 RETREG3 REXO4 RFLNB RFTN1 RFX1 RGP1 RHBDF2 RHOT1 RHOT2 RIC1 RICTOR RIDA RIGI RINT1 RIOK1 RIOX1 RIPK1 RLIG1 RMDN2 RNF10 RNF149 RNF213 RNF214 RNF8 RNH1 ROBO1 ROBO2 ROCK1 ROCK2 ROR1 ROR2 RP2 RPAP1 RPAP3 RPF2 RPGRIP1L RPL10 RPL13 RPL18A RPL19 RPL21 RPL26 RPL26L1 RPL28 RPL35 RPL36 RPL38 RPL4 RPL7L1 RPLP1 RPN2 RPP14 RPP25L RPRD1B RPRD2 RPS10 RPS13 RPS16 RPS18 RPS19 RPS25 RPS26 RPS27A RPS28 RPS3A RPS4X RPS6 RPS6KC1 RPS9 RRAGC RRBP1 RRM2 RRM2B RRP36 RRP7A RTN1 RTN3 RTN4 RUNDC1 RUVBL1 RUVBL2 SACK1B SACS SALL1 SALL2 SAMD1 SAMD8 SAR1A SARAF SARS1 SASS6 SATB2 SBF1 SCAP SCAPER SCFD2 SCRIB SCYL2 SCYL3 SDAD1 SDF2 SDF2L1 SDF4 SEC13 SEC16A SEC23A SEC24C SEC31A SEC61B SECISBP2 SELENOS SEMA4B SEMA6A SENP1 SEPTIN3 SEPTIN5 SERBP1 SESN2 SET SETD2 SF3B2 SF3B4 SFT2D2 SFXN4 SGCB SGCE SGMS1 SGPP1 SGTA SH2B2 SH3BP4 SH3BP5L SH3D19 SH3GL3 SH3KBP1 SHB SHKBP1 SHOC1 SIGMAR1 SIPA1L2 SIRPA SIRT1 SIRT5 SKA3 SKIC2 SKIC3 SLAIN1 SLC12A6 SLC12A9 SLC15A4 SLC16A1 SLC16A10 SLC18B1 SLC19A2 SLC1A1 SLC1A4 SLC1A5 SLC20A1 SLC20A2 SLC23A2 SLC25A17 SLC26A11 SLC26A2 SLC26A6 SLC27A2 SLC27A3 SLC29A2 SLC30A4 SLC35A1 SLC35B2 SLC35F2 SLC35H1 SLC37A4 SLC38A2 SLC39A11 SLC3A2 SLC41A3 SLC43A1 SLC44A1 SLC44A5 SLC47A1 SLC4A1AP SLC4A2 SLC5A6 SLC66A2 SLC75A1 SLC7A6 SLC9B2 SLCO3A1 SLCO4C1 SLIRP SLMAP SLX9 SMARCA1 SMARCA5 SMG1 SMG5 SMG6 SMG7 SMG9 SMIM19 SMO SNAP23 SND1 SNRPD3 SNTB1 SNTB2 SNX1 SNX12 SNX14 SNX17 SNX2 SNX25 SNX27 SNX3 SNX30 SNX5 SNX6 SNX9 SORBS1 SOWAHC SPAG1 SPAG5 SPATA2 SPATA24 SPECC1L SPEN SPG21 SPOUT1 SPPL2B SPRED2 SPRY1 SPTBN2 SPTLC1 SPTLC2 SQSTM1 SRBD1 SRC SRP14 SRP19 SRP54 SRP68 SRP9 SSH3 SSR4 SSX2IP STAM STAM2 STARD3NL STAT1 STAT5B STAU1 STAU2 STEAP1 STIL STIP1 STK11 STK11IP STOML2 STON1 STON2 STRAP STRBP STRN4 STT3A STUB1 STX12 STX16 STX17 STX4 STX6 STX7 STXBP1 STXBP4 STXBP6 SUCO SUGT1 SUMO2 SUPT4H1 SURF4 SUSD5 SV2A SWAP70 SYAP1 SYDE1 SYNDIG1 SYNE3 SYNJ2 SYNM SYPL1 SYT9 TAB1 TAB2 TACC2 TACC3 TAF1 TAF7 TANC1 TAP2 TARBP1 TARBP2 TARS2 TASOR TAX1BP1 TBC1D10A TBC1D12 TBC1D22B TBC1D23 TBC1D5 TBK1 TBL2 TBPL1 TC2N TCHP TCOF1 TCP1 TDRD3 TDRKH TDRP TECR TEFM TELO2 TENM3 TENT4B TEX10 TEX9 TFAM TFB1M TFB2M TFE3 TFEB TFG TGFBR1 TGOLN2 THAP11 THOC5 THUMPD3 TIAL1 TIAM1 TIPIN TJP1 TLE1 TM9SF1 TM9SF2 TM9SF3 TM9SF4 TMA16 TMA7 TMCC1 TMCC3 TMCO4 TMED10 TMED2 TMED8 TMEM106B TMEM131 TMEM147 TMEM160 TMEM167A TMEM168 TMEM179B TMEM184B TMEM192 TMEM205 TMEM222 TMEM231 TMEM242 TMEM245 TMEM258 TMEM33 TMEM39A TMEM41A TMEM51 TMEM53 TMEM59 TMEM59L TMEM63B TMEM63C TMEM94 TMEM9B TMF1 TMT1A TMUB1 TMX4 TNFRSF10B TNIK TNIP1 TNRC6A TNRC6B TOLLIP TOM1 TOM1L1 TOM1L2 TOMM5 TOMM7 TOMM70 TOP2B TOP3B TOR1A TP53BP2 TP53I11 TP53RK TPD52L2 TPI1 TPM1 TRAF3IP2 TRAF7 TRAM2 TRAPPC1 TRAPPC10 TRAPPC11 TRAPPC12 TRAPPC14 TRAPPC2B TRAPPC2L TRAPPC3 TRAPPC4 TRAPPC5 TRAPPC6B TRAPPC8 TRAPPC9 TRIM2 TRIM26 TRIM27 TRIM3 TRIM37 TRIM4 TRIM56 TRIM9 TROAP TRPM4 TSC1 TSC22D4 TSHZ3 TSLIG3A TTC1 TTC12 TTC13 TTC17 TTC28 TTC3 TTC31 TTC4 TTC7B TTF2 TTI1 TTK TTYH3 TUBGCP2 TUFT1 TULP3 TUSC2 TUT7 TXNDC12 TXNDC5 TXNL1 TYMS UBA2 UBA6 UBAP1 UBAP2 UBAP2L UBE2S UBE3C UBE3D UBE4A UBL4A UBQLN2 UBQLN4 UBR2 UBR5 UBTF UBXN6 UCHL1 UCHL5 UFD1 UFL1 UGGT1 UNC45A UNC5B UNC5C UNC93B1 UNG UPK3BL2 URB1 URI1 USO1 USP10 USP11 USP13 USP15 USP16 USP19 USP20 USP25 USP28 USP3 USP30 USP32 USP36 USP46 USP47 USP54 USP6NL USP7 UTP11 UTP14A UTP18 UTP20 UTP25 UTP3 UTRN UXT VBP1 VCL VCP VCPIP1 VIPAS39 VPS13A VPS13B VPS13C VPS13D VPS16 VPS18 VPS29 VPS33A VPS33B VPS37A VPS39 VPS41 VPS45 VPS50 VPS51 VPS52 VPS54 VPS8 WAC WASHC2A WASHC2C WASHC3 WASHC4 WASHC5 WBP11 WDCP WDR11 WDR12 WDR13 WDR18 WDR20 WDR44 WDR46 WDR48 WDR5 WDR62 WDTC1 WIPI1 WIPI2 WIZ WNK1 WNK3 WRAP73 WRN WWOX WWP2 XIAP XPO1 XPO6 XPR1 XRN1 YES1 YIF1B YIPF4 YIPF5 YIPF6 YME1L1 YTHDC2 ZBED1 ZBTB9 ZC3H7A ZC3HAV1 ZCCHC2 ZDBF2 ZDHHC13 ZDHHC14 ZDHHC17 ZDHHC18 ZDHHC5 ZDHHC8 ZER1 ZFAND5 ZFC3H1 ZFP1 ZFP91 ZFPL1 ZFYVE16 ZFYVE27 ZFYVE9 ZMYM1 ZNF217 ZNF24 ZNF292 ZNF346 ZNF428 ZNF451 ZNF507 ZNF512B ZNF536 ZNF598 ZNF655 ZNF691 ZNF746 ZNF771 ZNF776 ZNF787 ZNRD2 ZSCAN21 ZUP1 ZW10 ZWINT ZYG11A ZZZ3

Column: 41587_2022_1475_MOESM6_ESM.xlsx-4A_-_Tissue_specificity-Unnamed_43
Genes (980): AAAS ABCA3 ABCB1 ABCB10 ABCB9 ABCC1 ABCC4 ABCC5 ABCD3 ABCG2 ABHD12 ABHD13 ACADVL ACBD3 ACBD5 ACP1 ACSL3 ACSL4 ACTN1 ADAM17 ADCY3 ADCY9 ADGRB1 ADGRE5 ADGRL2 ADIPOR1 ADPGK AFG2B AFG3L2 AGPAT1 AGPAT2 AGPAT3 AHCY AK2 AKAP1 AKTIP ALCAM ALDH3A2 ALDH7A1 ALG10 ALG11 ALG6 ALG9 AMFR AMIGO2 ANKLE2 ANKRD13A ANO10 ANO6 ANXA1 ANXA5 AP4E1 APBB1 APBB2 APP APPL1 APPL2 AQR ARCN1 ARF1 ARFGAP2 ARFGAP3 ARFGEF1 ARFGEF2 ARFIP1 ARFIP2 ARHGAP1 ARHGEF10 ARL13B ARL6IP5 ARL6IP6 ARMC10 ARMCX3 ARPC2 ASIC1 ASPH ATF6 ATF6B ATL1 ATL2 ATP11C ATP13A1 ATP13A3 ATP1A1 ATP1B1 ATP1B3 ATP2B1 ATP2C1 ATP5F1B ATP6AP1 ATP6AP2 ATP6V0A1 ATP6V0A2 ATP6V0D1 ATP6V1F ATP7A ATP7B ATP9A ATPAF1 AUP1 AVEN BAG6 BANF1 BBS7 BCAP31 BCL2L13 BET1 BET1L BICD1 BIRC6 BLTP2 BLTP3B BLZF1 BNIP1 BRI3BP BSDC1 BSG BTN3A2 BTN3A3 BZW1 C17orf75 C19orf25 C2CD2L C2CD4C C6orf47 C9orf72 CAB39 CADM1 CALR CALU CAMLG CANT1 CANX CAPN2 CAPNS1 CASK CAV1 CBARP CBR1 CBX5 CCDC22 CCDC47 CCDC93 CCNB2 CDC42EP1 CDCA3 CDK5RAP3 CDKAL1 CEMIP2 CENPH CERS2 CERS4 CERS6 CGRRF1 CHML CHMP7 CHRNA5 CHST14 CISD1 CISD2 CKAP4 CLCC1 CLCN2 CLCN7 CLGN CLN8 CLPB CLPTM1 CLPTM1L CLTA CLTC CNNM3 CNNM4 COG1 COG2 COG3 COG4 COMMD1 COMMD2 COMMD3 COMMD4 COMMD5 COMMD7 COMMD9 COMT COPG1 CORO7-PAM16 CPD CPOX CSNK1G3 CTDNEP1 CTNND1 CUTA CXADR CYB5A CYB5B CYB5R3 CYLD CYP51A1 CYP7B1 CYRIB DAG1 DCAKD DCD DDOST DDRGK1 DDX50 DDX54 DEGS1 DENND4B DENND5B DEPDC1B DERL1 DERL2 DGKE DHCR7 DHRS1 DHRS13 DHRS7 DHRS7B DHX57 DLG5 DMXL1 DNAJB12 DNAJB14 DNAJC1 DNAJC14 DNAJC16 DNAJC3 DNAJC7 DNM1L DOLK DPY19L1 DPY19L3 DSC2 DSTN EBAG9 EBP ECE1 ECHS1 EFNB1 EFNB2 EHD1 EI24 EIF1 EIF2AK3 EIF6 ELAPOR2 ELMOD2 EMD ENTREP3 EPHA2 EPHA7 EPHB4 EPHX1 ERGIC1 ERGIC2 ERMP1 ERP29 ERP44 ESD ESPL1 ESYT1 ESYT2 ETNK1 EXD2 EXOC1 EXOC2 EXOC3 EXOC5 F11R FADS2 FAF2 FAM177A1 FAM8A1 FAM91A1 FAR2 FBXL4 FDFT1 FHL1 FITM2 FKBP15 FKBP8 FLOT1 FLOT2 FLVCR1 FN1 FNDC3A FNDC3B FXR1 FXR2 FZD3 GANAB GBA2 GBF1 GCC1 GDE1 GDI2 GET4 GFM1 GGCX GGT7 GJA1 GJC1 GK GLE1 GLRB GLRX3 GNAI2 GNL1 GNS GOLGA2 GOLGA3 GOLGA4 GOLGA5 GOLGB1 GOPC GORAB GORASP2 GOSR1 GOSR2 GPAA1 GPAT3 GPAT4 GPBP1 GPD2 GPHRA GPI GPM6A GPN1 GPR107 GPR108 GPRC5C GRAMD1A GRAMD1B GRAMD1C GRAMD2B GRAMD4 GRB2 GRID1 GUCY1B1 H2AX HACD2 HAX1 HGS HIP1 HK1 HLA-A HLA-C HM13 HMGCR HMOX2 HOOK3 HSD17B11 HSD17B12 HSPA2 HSPA5 HSPBP1 IDE IDH3A IFT20 IGF1R IGF2R IGSF3 IKBIP ILDR2 IMMT INF2 INSR IP6K1 ISCA1 ISCA2 ISOC1 ITCH ITGA2 ITGA5 ITGA6 ITGA7 ITGAV ITGB1 ITM2B ITM2C ITPR1 ITPR2 ITPR3 ITPRID2 ITPRIP JPH1 JUP KCNB2 KCNG1 KCNJ11 KCNJ8 KCTD9 KDSR KHNYN KIAA0319L KIAA1549 KIAA2013 KIF20A KIF22 KIRREL1 KLHL22 KTN1 LAMTOR1 LAMTOR2 LBR LCLAT1 LEMD2 LEMD3 LLGL1 LMAN1 LMAN2 LMBR1 LMF2 LMNA LNPEP LNPK LPCAT1 LPCAT2 LPCAT3 LPCAT4 LPGAT1 LRBA LRCH4 LRIG2 LRP2 LRP8 LRRC57 LRRC59 LRRC8A LRRC8B LRRC8C LRRC8D LRRC8E LSG1 LSM1 LSR LTAP1 LYN LYSMD3 M6PR MACO1 MACROH2A2 MAD2L1 MAGT1 MAPK1 MARK1 MARK2 MARK3 MARVELD2 MAVS MB21D2 MBOAT2 MBOAT7 MCAM MCM3AP MCOLN3 MDH2 MFF MIA3 MIF MIGA1 MKRN2 MLEC MMGT1 MON2 MOSPD2 MPDU1 MPP7 MPZL1 MPZL2 MRPL28 MTARC1 MTARC2 MTDH MTFR1 MTHFR MTMR14 MTPN MTR MTX1 MTX3 MXRA7 MYCBP2 MYOF N4BP1 NAPA NBAS NBR1 NCAPG2 NCBP3 NCSTN NDC1 NDUFA5 NDUFAF2 NDUFB8 NDUFS1 NDUFS2 NDUFS3 NDUFV1 NDUFV2 NECTIN2 NEDD4 NEMP1 NETO2 NFXL1 NHLRC3 NIPSNAP1 NIPSNAP2 NLE1 NME1 NME3 NOB1 NOTCH1 NOTCH2 NPC1 NPLOC4 NPTN NRM NSDHL NUDT19 NUP107 NUP133 NUP155 NUP160 NUP188 NUP205 NUP210 NUP214 NUP35 NUP42 NUP43 NUP54 NUP58 NUP62 NUP85 NUP88 NUP98 NUS1 NXF1 NXT1 OCIAD1 OCLN ODR4 OPA1 ORMDL2 OSBP OSBPL10 OSBPL11 OSBPL2 OSBPL3 OSBPL8 OSBPL9 OTULINL P4HB PANX1 PARP16 PBXIP1 PCDH7 PDCL PDE3B PDIA3 PDIA4 PDK1 PDXDC1 PDZD8 PFAS PGAP1 PGK1 PGRMC2 PHIP PI4KB PIGK PIGN PIGO PIGP PIGS PIGT PIGU PIGX PIK3R1 PIK3R2 PIN1 PITRM1 PKD2 PKMYT1 PKP4 PLD1 PLD3 PLEKHA8 PLPP3 PLXNB2 PML PMPCB PNPLA6 PODXL2 POGLUT3 POLDIP2 POM121C POMGNT1 POR PPA2 PPFIBP1 PPIA PPIB PPM1A PPM1B PPM1L PPP1R15B PPP2R3A PREB PRKAR2A PRKAR2B PRKCD PRKCH PRKCI PRORP PRRT4 PRXL2A PSMA1 PSMA2 PSMA3 PSMA6 PSMB1 PSMB3 PSMB4 PSMB5 PTDSS1 PTDSS2 PTGES3 PTK7 PTPN1 PTPN2 PTPRF PTPRG PTRH2 QSOX2 RAB11B RAB11FIP5 RAB23 RAB27A RAB27B RAB29 RAB31 RAB3B RAB3D RAB3GAP1 RAB3GAP2 RAB7A RABL3 RAC1 RAE1 RALGAPA1 RALGAPB RAP1A RARS2 RCN2 RDH11 RDH14 REEP2 REEP4 REEP5 RELL1 RER1 RETREG1 RETSAT RFT1 RGP1 RHBDD2 RHOT2 RIC1 RINT1 RNF185 RNFT1 RNH1 ROR2 RPF2 RPN1 RPN2 RPS27A RRBP1 RTN1 RTN3 RUSF1 SACM1L SALL2 SAR1A SAR1B SBDS SCAMP1 SCAMP3 SCARB1 SCCPDH SCD SCD5 SCFD1 SCFD2 SCYL1 SCYL3 SDHB SEC11A SEC11C SEC16A SEC22B SEC23A SEC23B SEC23IP SEC24A SEC24B SEC24C SEC31A SEC63 SEMA4C SENP1 SENP2 SFT2D3 SFXN4 SGMS1 SGPL1 SGTA SIGMAR1 SLC12A2 SLC12A4 SLC12A7 SLC19A1 SLC1A1 SLC1A3 SLC1A4 SLC1A5 SLC22A5 SLC23A2 SLC25A46 SLC26A11 SLC26A2 SLC27A2 SLC27A3 SLC27A4 SLC29A1 SLC30A1 SLC30A5 SLC30A6 SLC30A7 SLC30A9 SLC33A1 SLC35A2 SLC35E1 SLC35F2 SLC35H1 SLC38A1 SLC38A2 SLC39A10 SLC39A11 SLC39A14 SLC3A2 SLC41A3 SLC4A2 SLC4A7 SLC5A3 SLC6A15 SLC6A6 SLC6A8 SLC6A9 SLC75A1 SLC7A1 SLC7A2 SLC7A5 SLC9A1 SMARCB1 SMCR8 SMPD2 SMPD4 SMU1 SNAP23 SNAP47 SNX14 SNX19 SNX25 SNX27 SNX3 SOAT1 SORD SPAG5 SPCS1 SPCS2 SPCS3 SPG21 SPINT2 SPPL2B SPRY4 SPTLC1 SPTLC2 SQSTM1 SRC SRPRA SRPRB SSR1 SSR4 ST13 ST7 STAM STAM2 STARD3 STBD1 STEAP1B STEAP2 STEAP3 STIM1 STIM2 STING1 STOM STT3B STX10 STX12 STX16 STX18 STX3 STX5 STX6 STX7 STX8 STXBP3 SUN1 SUN2 SYNE2 SYVN1 TACC1 TAP1 TAP2 TAPT1 TARS2 TBC1D10B TBC1D19 TBC1D20 TBC1D22B TBC1D23 TBC1D5 TBL2 TDRKH TEX2 TEX264 TFRC TGFBR1 TIAM1 TJAP1 TMCC3 TMCO1 TMED2 TMED8 TMED9 TMEM106C TMEM109 TMEM115 TMEM120B TMEM131 TMEM131L TMEM147 TMEM160 TMEM161A TMEM161B TMEM165 TMEM192 TMEM201 TMEM209 TMEM214 TMEM219 TMEM263 TMEM35B TMEM38B TMEM39A TMEM43 TMEM87A TMEM87B TMEM9 TMF1 TMPO TMTC1 TMTC3 TMX1 TMX2 TMX3 TMX4 TOLLIP TOM1 TOM1L1 TOM1L2 TOMM22 TOMM70 TOP2B TOR1AIP1 TOR1AIP2 TPI1 TRA2A TRABD TRIM13 TRIP11 TRPM4 TRPM7 TSPAN14 TTC13 TTC17 TTLL12 TULP3 TUSC3 TYW1 UBAC2 UBE2G2 UBE2J1 UBE4A UBL4A UBR2 UBXN4 UBXN6 UBXN8 UCHL1 UCHL5 UFL1 UFSP2 UGGT1 UGT8 UMPS UNC5B UNC93B1 USE1 USO1 USP11 USP13 USP19 USP20 USP3 USP30 USP32 USP33 VAMP2 VAMP3 VAMP7 VANGL1 VANGL2 VAPA VAPB VAT1 VEZT VKORC1L1 VMA12 VMA21 VMA22 VMP1 VPS13A VPS13B VPS13D VPS26A VPS33B VPS35 VPS39 VPS45 VPS52 VPS53 VPS54 VRK2 VTI1A VTI1B WDR11 WDR20 WDR41 WDR6 WDR7 WFS1 WLS YES1 YIF1A YIF1B YKT6 YME1L1 ZC3HAV1 ZDHHC13 ZDHHC17 ZER1 ZFPL1 ZMPSTE24 ZMYM1

Column: 41587_2022_1475_MOESM6_ESM.xlsx-4A_-_Tissue_specificity-Unnamed_44
Genes (1005): AAAS ABCA3 ABCB1 ABCB10 ABCB9 ABCC1 ABCC4 ABCC5 ABCD3 ABCG2 ABHD12 ABHD13 ACADVL ACBD3 ACBD5 ACP1 ACSL3 ACSL4 ACTN1 ADAM17 ADCY3 ADCY9 ADGRB1 ADGRL2 ADIPOR1 ADPGK AFG2B AFG3L2 AGPAT1 AGPAT2 AGPAT3 AHCY AK2 AKAP1 AKTIP ALCAM ALDH3A2 ALDH7A1 ALG10 ALG11 ALG6 ALG9 AMFR AMIGO2 ANKLE2 ANKRD13A ANO10 ANO6 ANXA1 ANXA5 AP4E1 APBB1 APBB2 APP APPL1 APPL2 AQR ARCN1 ARF1 ARFGAP2 ARFGAP3 ARFGEF1 ARFGEF2 ARFIP1 ARFIP2 ARHGAP1 ARHGEF10 ARL13B ARL6IP5 ARL6IP6 ARMC10 ARMCX3 ARPC2 ASIC1 ASPH ATF6 ATF6B ATL1 ATL2 ATP11C ATP13A1 ATP13A3 ATP1A1 ATP1B1 ATP1B3 ATP2B1 ATP2C1 ATP5F1B ATP6AP1 ATP6AP2 ATP6V0A1 ATP6V0A2 ATP6V0D1 ATP6V1F ATP7A ATP7B ATP9A ATPAF1 AUP1 AVEN BAG6 BANF1 BBS7 BCAP31 BCL2L13 BET1 BET1L BICD1 BIRC6 BLTP2 BLTP3B BLZF1 BNIP1 BRI3BP BSDC1 BSG BTN3A2 BTN3A3 BZW1 C17orf75 C19orf25 C2CD2L C2CD4C C6orf47 C9orf72 CAB39 CADM1 CALR CALU CAMLG CANT1 CANX CAPN2 CAPNS1 CASK CAV1 CBARP CBR1 CBX5 CCDC22 CCDC47 CCDC93 CCNB2 CDC42EP1 CDCA3 CDK5RAP3 CDKAL1 CEMIP2 CENPH CERS2 CERS4 CERS6 CGRRF1 CHML CHMP7 CHRNA5 CHST14 CISD1 CISD2 CKAP4 CLCC1 CLCN2 CLCN7 CLGN CLN8 CLPB CLPTM1 CLPTM1L CLTA CLTC CNNM3 CNNM4 COG1 COG2 COG3 COG4 COMMD1 COMMD2 COMMD3 COMMD4 COMMD5 COMMD7 COMMD9 COMT COPG1 CORO7-PAM16 CPD CPOX CSNK1G3 CTDNEP1 CTNND1 CUTA CXADR CYB5A CYB5B CYB5R3 CYLD CYP51A1 CYP7B1 CYRIB DAG1 DCAKD DCD DDOST DDRGK1 DDX50 DDX54 DEGS1 DENND4B DENND5B DEPDC1B DERL1 DERL2 DESI2 DGKE DHCR7 DHRS1 DHRS13 DHRS7 DHRS7B DHX57 DLG5 DMXL1 DNAJB12 DNAJB14 DNAJC1 DNAJC14 DNAJC16 DNAJC3 DNAJC7 DNM1L DOLK DPY19L1 DPY19L3 DSC2 DSTN EBAG9 EBP ECE1 ECHS1 EFNB1 EFNB2 EHD1 EI24 EIF1 EIF2AK3 EIF6 ELAPOR2 ELMOD2 EMC1 EMC10 EMC2 EMC3 EMC4 EMC6 EMC7 EMC8 EMC9 EMD ENTREP3 EPHA2 EPHA7 EPHB4 EPHX1 ERGIC1 ERGIC2 ERMP1 ERP29 ERP44 ESD ESPL1 ESYT1 ESYT2 ETNK1 EXD2 EXOC1 EXOC2 EXOC3 EXOC5 F11R FADS2 FAF2 FAM177A1 FAM8A1 FAM91A1 FAR2 FBXL4 FDFT1 FHL1 FITM2 FKBP15 FKBP8 FLOT1 FLOT2 FLVCR1 FN1 FNDC3A FNDC3B FXR1 FXR2 FZD3 GANAB GBA2 GBF1 GCC1 GDE1 GDI2 GET4 GFM1 GGCX GGT7 GINM1 GJA1 GJC1 GK GLE1 GLRB GLRX3 GNAI2 GNL1 GNS GOLGA2 GOLGA3 GOLGA4 GOLGA5 GOLGB1 GOPC GORAB GORASP2 GOSR1 GOSR2 GPAA1 GPAT4 GPBP1 GPD2 GPHRA GPI GPM6A GPN1 GPR107 GPR108 GPRC5C GRAMD1A GRAMD1B GRAMD1C GRAMD2B GRAMD4 GRB2 GRID1 GUCY1B1 H2AX H3C7 HACD2 HAX1 HGS HIP1 HK1 HLA-A HLA-C HM13 HMGCR HMOX2 HOOK3 HSD17B11 HSD17B12 HSPA2 HSPA5 HSPBP1 IDE IDH3A IFT20 IGF1R IGF2R IGSF3 IKBIP ILDR2 IMMT INF2 INSR IP6K1 ISCA1 ISCA2 ISOC1 ITCH ITGA2 ITGA5 ITGA6 ITGA7 ITGAV ITGB1 ITM2B ITM2C ITPR1 ITPR2 ITPR3 ITPRID2 ITPRIP JPH1 JUP KCNB2 KCNG1 KCNJ11 KCNJ8 KCTD9 KDSR KHNYN KIAA0319L KIAA1549 KIAA2013 KIF20A KIF22 KIRREL1 KLHL22 KTN1 LAMTOR1 LAMTOR2 LBR LCLAT1 LEMD2 LEMD3 LLGL1 LMAN1 LMAN2 LMBR1 LMF2 LMNA LNPEP LNPK LPCAT1 LPCAT2 LPCAT3 LPCAT4 LPGAT1 LRBA LRCH4 LRIG2 LRP2 LRP8 LRRC57 LRRC59 LRRC8A LRRC8B LRRC8C LRRC8D LRRC8E LSG1 LSM1 LSR LTAP1 LYN LYSMD3 M6PR MACO1 MACROH2A2 MAD2L1 MAGT1 MAPK1 MARK1 MARK2 MARK3 MARVELD2 MAVS MB21D2 MBOAT2 MBOAT7 MCAM MCM3AP MCOLN3 MCTS1 MDH2 MEAK7 MFF MIA3 MIF MIGA1 MKRN2 MLEC MMGT1 MON2 MOSPD2 MPDU1 MPP7 MPZL1 MPZL2 MRPL28 MTARC1 MTARC2 MTDH MTFR1 MTFR1L MTFR2 MTHFR MTMR14 MTPN MTR MTX1 MTX3 MXRA7 MYCBP2 MYOF N4BP1 NAPA NBAS NBR1 NCAPG2 NCBP3 NCSTN NDC1 NDUFA5 NDUFAF2 NDUFB8 NDUFS1 NDUFS2 NDUFS3 NDUFV1 NDUFV2 NECTIN2 NEDD4 NELFCD NEMP1 NETO2 NFXL1 NHLRC3 NIPSNAP1 NIPSNAP2 NLE1 NME1 NME3 NOB1 NOMO2 NOTCH1 NOTCH2 NPC1 NPLOC4 NPTN NRM NSDHL NUDT19 NUP107 NUP133 NUP155 NUP160 NUP188 NUP205 NUP210 NUP214 NUP35 NUP42 NUP43 NUP54 NUP58 NUP62 NUP85 NUP88 NUP98 NUS1 NXF1 NXT1 OCIAD1 OCLN ODR4 OPA1 ORMDL2 OSBP OSBPL10 OSBPL11 OSBPL2 OSBPL3 OSBPL8 OSBPL9 OTULINL P4HB PANX1 PARP16 PBXIP1 PCDH7 PDCL PDE3B PDIA3 PDIA4 PDK1 PDXDC1 PDZD8 PFAS PGAP1 PGK1 PGRMC2 PHIP PI4KB PIGK PIGN PIGO PIGP PIGS PIGT PIGU PIGX PIK3R1 PIK3R2 PIN1 PITRM1 PKD2 PKMYT1 PKP4 PLD1 PLD3 PLEKHA8 PLPP3 PLXNB2 PML PMPCB PNPLA6 PODXL2 POGLUT3 POLDIP2 POM121C POMGNT1 POR PPA2 PPFIBP1 PPIA PPIB PPM1A PPM1B PPM1L PPP1R15B PPP2R3A PREB PRKAR2A PRKAR2B PRKCD PRKCH PRKCI PRORP PRRT4 PRXL2A PSMA1 PSMA2 PSMA3 PSMA6 PSMB1 PSMB3 PSMB4 PSMB5 PTDSS1 PTDSS2 PTGES3 PTK7 PTPN1 PTPN2 PTPRF PTPRG PTRH2 QSOX2 RAB11B RAB11FIP5 RAB23 RAB27A RAB27B RAB29 RAB31 RAB3B RAB3D RAB3GAP1 RAB3GAP2 RAB7A RABL3 RAC1 RAE1 RALGAPA1 RALGAPB RAP1A RARS2 RCN2 RDH11 RDH14 REEP2 REEP4 REEP5 RELL1 RER1 RETREG1 RETSAT RFT1 RGP1 RHBDD2 RHOT2 RIC1 RINT1 RMDN2 RMDN3 RNF185 RNFT1 RNH1 ROR2 RPF2 RPN1 RPN2 RPS27A RRBP1 RTN1 RTN3 RUSF1 SACM1L SALL2 SAR1A SAR1B SBDS SCAMP1 SCAMP3 SCARB1 SCCPDH SCD SCD5 SCFD1 SCFD2 SCYL1 SCYL3 SDHB SEC11A SEC11C SEC16A SEC22B SEC23A SEC23B SEC23IP SEC24A SEC24B SEC24C SEC31A SEC63 SEMA4C SENP1 SENP2 SFT2D3 SFXN4 SGMS1 SGPL1 SGTA SIGMAR1 SLC12A2 SLC12A4 SLC12A7 SLC19A1 SLC1A1 SLC1A3 SLC1A4 SLC1A5 SLC22A5 SLC23A2 SLC25A46 SLC26A11 SLC26A2 SLC27A2 SLC27A3 SLC27A4 SLC29A1 SLC30A1 SLC30A5 SLC30A6 SLC30A7 SLC30A9 SLC33A1 SLC35A2 SLC35E1 SLC35F2 SLC35H1 SLC38A1 SLC38A2 SLC39A10 SLC39A11 SLC39A14 SLC3A2 SLC41A3 SLC4A2 SLC4A7 SLC5A3 SLC6A15 SLC6A6 SLC6A8 SLC6A9 SLC75A1 SLC7A1 SLC7A2 SLC7A5 SLC9A1 SMARCB1 SMCR8 SMIM12 SMPD2 SMPD4 SMU1 SNAP23 SNAP47 SNX14 SNX19 SNX25 SNX27 SNX3 SOAT1 SORD SPAG5 SPCS1 SPCS2 SPCS3 SPG21 SPINT2 SPPL2B SPRY4 SPTLC1 SPTLC2 SQSTM1 SRC SRPRA SRPRB SSR1 SSR4 ST13 ST7 STAM STAM2 STARD3 STBD1 STEAP1B STEAP2 STEAP3 STIM1 STIM2 STING1 STOM STT3B STX10 STX12 STX16 STX18 STX3 STX5 STX6 STX7 STX8 STXBP3 SUN1 SUN2 SYNE2 SYNE3 SYVN1 TACC1 TAP1 TAP2 TAPT1 TARS2 TBC1D10B TBC1D19 TBC1D20 TBC1D22B TBC1D23 TBC1D5 TBL2 TDRKH TEX2 TEX264 TFRC TGFBR1 THEM6 TIAM1 TJAP1 TMCC3 TMCO1 TMED2 TMED8 TMED9 TMEM106C TMEM109 TMEM115 TMEM120B TMEM131 TMEM131L TMEM147 TMEM160 TMEM161A TMEM161B TMEM165 TMEM192 TMEM201 TMEM209 TMEM214 TMEM219 TMEM230 TMEM258 TMEM259 TMEM263 TMEM35B TMEM38B TMEM39A TMEM43 TMEM87A TMEM87B TMEM9 TMF1 TMPO TMTC1 TMTC3 TMX1 TMX2 TMX3 TMX4 TOLLIP TOM1 TOM1L1 TOM1L2 TOMM22 TOMM70 TOP2B TOR1AIP1 TOR1AIP2 TPI1 TRA2A TRABD TRIM13 TRIP11 TRPM4 TRPM7 TSPAN14 TTC13 TTC17 TTLL12 TULP3 TUSC3 TYW1 UBAC2 UBE2G2 UBE2J1 UBE4A UBL4A UBR2 UBXN4 UBXN6 UBXN8 UCHL1 UCHL5 UFL1 UFSP2 UGGT1 UGT8 UMPS UNC5B UNC93B1 USE1 USO1 USP11 USP13 USP19 USP20 USP3 USP30 USP32 USP33 VAMP2 VAMP3 VAMP7 VANGL1 VANGL2 VAPA VAPB VAT1 VEZT VIPAS39 VKORC1L1 VMA12 VMA21 VMA22 VMP1 VPS13A VPS13B VPS13D VPS26A VPS33B VPS35 VPS39 VPS45 VPS52 VPS53 VPS54 VRK2 VTI1A VTI1B WDR11 WDR20 WDR41 WDR6 WDR7 WFS1 WLS YES1 YIF1A YIF1B YKT6 YME1L1 ZC3HAV1 ZDHHC13 ZDHHC17 ZER1 ZFPL1 ZMPSTE24 ZMYM1
